Gene lists read by software from the paper's tables and supplementary files (Rummagene). Names were converted to human gene symbols, whatever the organism studied; row order is not kept.

Genes (83): AHCTF1 ALB ALDH1L1 AMER2 ATE1 ATP5F1E BANF1 C2CD2L CD47 CDC50A CEP170B CETN2 CKM CLIC1 COPS9 CTNND2 DDT DDX19A DENND4A DNAJC16 EEF1A1 EEF1B2 ERP44 FABP7 FUBP1 GGT7 H1-0 H1-4 HDGFL3 HNRNPH2 JPT1 KBTBD11 KIF3B KRT1 KRT10 KRT6A KRT76 KRT9 LY6H MFSD6 MRRF NADK2 NAP1L4 NDUFS5 NDUFS7 ORM1 PCDH1 PCK2 PCSK1N PFDN2 PLA2G1B PPP3CB PURB RAB4B RAB5C SEC22B SFXN1 SGSM1 SH3GL3 SIK3 SLC12A6 SLC25A23 SLC9A1 SPEG SPR SQSTM1 STXBP1 STXBP5L SYAP1 TCEAL3 TCERG1 THNSL1 TPP1 TSPAN7 TSR2 TUBB2A TUBB2B UBAP2L UGGT1 UQCRH VPS26B VTI1B YLPM1
Column: elife-17171-fig7-data3.xlsx-Up-regulated_in_NS-ZB20KO-Figure_7-source_data_3_proteins_were_upregulated_in_the_NS-ZB20KO_mice
Caption: 89 proteins were identified as upregulated and 99 as downregulated in the NS-ZB20KO mice (**Figure 7—source data 3**)  proteins were upregulated in the NS-ZB20KO mice.DOI: http://dx.doi.org/10.7554/eLife.17171.028

Genes (86): ACAA2 ACP6 ADAMTSL4 AGAP2 AGL ARPC4 ARPC5 ASAP2 BRK1 CAB39 CALML3 CCDC186 CCM2 CD9 CDC42 CLIC6 CLYBL COL5A1 COL6A3 COMMD10 CPLX1 CPLX2 CSPG5 DARS1 DES DNM2 FAF2 FGB GABRB1 GCSH GFPT1 GHITM GNAI3 GPR158 GRAMD4 GRIN2B GSTM1 GSTM5 GSTZ1 GYG1 HSDL2 ICAM2 ITIH3 KCNJ10 LRRC59 MAP6D1 MBP MTOR MYO1D MYO6 NECTIN1 NISCH NRGN OGDHL PAFAH1B3 PDE10A PPP1R12C PPP1R7 PPP2R5A PRRC2A PSMB3 PSMC5 PTPRS PUF60 PYGM RAB11B RAB21 RAB8B S100A6 SAMM50 SCG5 SLC17A7 SPOCK2 STX16 SV2C SYT7 TACO1 TET1 TJP1 TPM1 TPM2 TSPAN2 TUBB6 UCHL5 VPS37B WDR54
Column: elife-17171-fig7-data4.xlsx-Down-regulated_in_NS-ZB20KO-Figure_7-source_data_4_proteins_were_downregulated_in_the_NS-ZB20KO_mice
Caption: sample for quantitative proteomics was collected from 5 mice, (also see Figure 7—source data 1–**4**)  proteins were downregulated in the NS-ZB20KO mice.DOI: http://dx.doi.org/10.7554/eLife.17171.029

Paper: PMC5033604
